Source: Rummagene, which extracts columns of genes from supplementary tables. Genes are given as human symbols even where the study used another organism, and not in the table's order.

Genes (57): NDUFC1, NDUFS1, NDUFB2, NDUFB5, NDUFAF4, NDUFA13, CASP9, GLRX2, NDUFA8, PRDX5, NDUFAF1, CASP2, CASP6, CASP8AP2, NDUFA6, SOD3, NDUFS8, NDUFV2, NDUFV1, NDUFB3, NDUFAB1, CASP14, NDUFA9, NDUFAF6, GLRX3, AVEN, NDUFA3, NDUFA5, NDUFS6, NDUFB6, NDUFB9, NDUFS5, PRDX3, NDUFA1, NDUFB8, NDUFS4, SOD2, PRDX1, SOD1, NDUFA12, PRDX2, NDUFB1, PRDX4, NDUFS2, CAT, NDUFAF7, NDUFB7, NDUFAF3, NDUFC2, NDUFA10, ATOX1, CASP3, GLRX5, NDUFS3, NDUFA7, NDUFA2, GLRX
Column: Table_1.xlsx-Data-Unnamed_0
Caption: in all genital tissues studied, from Proximal Uterus to Infundibulum ( Figure 1 ; **Supplementary Table 1**)  Click here for additional data file

Paper: PMC10282951
